Paper: PMC8139735
Source: Rummagene, which extracts columns of genes from supplementary tables. Genes are given as human symbols even where the study used another organism, and not in the table's order.

Column: dddt-15-2059.nxml--Ligand
Caption: receptor-ligand interaction between drugs and proteins includes hydrophobic interactions and polar interactions. According to **Table 3**  Results of Molecular Docking Between Kaempferol and the Predicted Targetsrmsd l.b.KaempferolEGFRMAPK3ESR1CYP19A1AR
Genes (5): AR, EGFR, MAPK3, ESR1, CYP19A1
